Paper: PMC6546165
Gene lists read by software from the paper's tables and supplementary files (Rummagene). Names were converted to human gene symbols, whatever the organism studied; row order is not kept.

Column: v1.xml-Table_2-Specificity
Genes (17): CD14, CD19, CD27, CD40, CR2, CXCR3, CXCR5, FCER2, FCGR1A, FCGR3B, IL3RA, LOC102723407, MME, NT5E, THBD, TNFRSF13B, TNFRSF13C
